Paper: PMC13386861
Gene lists read by software from the paper's tables and supplementary files (Rummagene). Names were converted to human gene symbols, whatever the organism studied; row order is not kept.

Column: 40104_2026_1464_MOESM2_ESM.xlsx-Sheet1-Human_Symbol
Genes (1133): AADAT, AARS2, AASS, ABAT, ABCA9, ABCB10, ABCB6, ABCB7, ABCB8, ABCD1, ABCD2, ABCD3, ABHD10, ABHD11, ACAA1, ACAA2, ACACA, ACACB, ACAD10, ACAD11, ACAD8, ACAD9, ACADL, ACADM, ACADS, ACADSB, ACADVL, ACAT1, ACCS, ACLY, ACO2, ACOD1, ACOT11, ACOT13, ACOT2, ACOT7, ACOT9, ACP6, ACSF2, ACSF3, ACSL1, ACSL6, ACSM1, ACSM2A, ACSM2B, ACSM3, ACSM4, ACSM5, ACSS1, ACSS3, ADCK1, ADCK2, ADCK5, ADCY10, ADHFE1, AFG1L, AFG3L2, AGK, AGMAT, AGPAT4, AGPAT5, AGXT, AGXT2, AHCYL1, AIFM1, AIFM2, AIFM3, AK2, AK3, AK4, AKAP1, AKAP10, AKR1B10, AKR7A2, ALAS1, ALAS2, ALDH18A1, ALDH1B1, ALDH1L1, ALDH1L2, ALDH2, ALDH3A2, ALDH4A1, ALDH5A1, ALDH6A1, ALDH7A1, ALDH9A1, ALKBH1, ALKBH7, AMACR, AMT, ANGEL2, ANTKMT, APEX1, APOO, APOOL, ARF5, ARG2, ARL2, ARMC10, ARMCX1, ARMCX2, ARMCX3, ARMCX6, ASPNAT, ATAD1, ATAD3A, ATAD3B, ATP23, ATP5F1A, ATP5F1B, ATP5F1C, ATP5F1D, ATP5F1E, ATP5IF1, ATP5MC1, ATP5MC2, ATP5MC3, ATP5ME, ATP5MF, ATP5MF-PTCD1, ATP5MG, ATP5MJ, ATP5MK, ATP5PB, ATP5PD, ATP5PF, ATP5PO, ATPAF1, ATPAF2, ATPSCKMT, AUH, AURKAIP1, BAD, BAK1, BAX, BBC3, BCAT2, BCKDHA, BCKDHB, BCKDK, BCL2, BCL2A1, BCL2L1, BCL2L10, BCL2L11, BCL2L13, BCL2L2, BCO2, BCS1L, BDH1, BID, BIK, BLOC1S1, BNIP3, BNIP3L, BOK, BOLA1, BOLA3, BPHL, C15orf61, C1QBP, C2orf69, C5orf63, C6orf136, C8orf82, CA5A, CA5B, CARS2, CASP3, CASP8, CASP9, CAT, CBR3, CBR4, CCDC127, CCDC51, CCDC90B, CDK5RAP1, CEP89, CHCHD1, CHCHD10, CHCHD2, CHCHD3, CHCHD4, CHCHD5, CHCHD6, CHCHD7, CHDH, CHPT1, CISD1, CISD3, CKMT1A, CKMT1B, CKMT2, CLPB, CLPP, CLPX, CLYBL, CMC1, CMC2, CMC4, CMPK2, COA1, COA3, COA4, COA5, COA6, COA7, COA8, COASY, COMT, COMTD1, COQ10A, COQ10B, COQ2, COQ3, COQ4, COQ5, COQ6, COQ7, COQ8A, COQ8B, COQ9, COX10, COX11, COX14, COX15, COX16, COX17, COX18, COX19, COX20, COX4I1, COX4I2, COX5A, COX5B, COX6A1, COX6A2, COX6B1, COX6B2, COX6C, COX7A1, COX7A2, COX7A2L, COX7B, COX7B2, COX7C, COX8A, COX8C, COXFA4, COXFA4L3, CPOX, CPS1, CPT1A, CPT1B, CPT1C, CPT2, CRAT, CRLS1, CROT, CRY1, CRYZ, CS, CSKMT, CYB5B, CYB5R3, CYC1, CYCS, CYP11A1, CYP11B1, CYP11B2, CYP24A1, CYP27A1, CYP27B1, D2HGDH, DAP3, DARS2, DBI, DBT, DCAKD, DCXR, DDX28, DECR1, DELE1, DGLUCY, DGUOK, DHODH, DHRS1, DHRS2, DHRS4, DHRS7B, DHTKD1, DHX30, DIABLO, DLAT, DLD, DLST, DMAC1, DMAC2, DMAC2L, DMGDH, DMPK, DNA2, DNAJA3, DNAJC11, DNAJC15, DNAJC19, DNAJC28, DNAJC30, DNAJC4, DNLZ, DNM1L, DTYMK, DUS2, DUT, EARS2, ECH1, ECHDC1, ECHDC2, ECHDC3, ECHS1, ECI1, ECI2, ECSIT, EFHD1, EHHADH, ELAC2, ENDOG, EPHX2, ERAL1, ETFA, ETFB, ETFBKMT, ETFDH, ETFRF1, ETHE1, EXD2, EXOG, FABP1, FAHD1, FAHD2A, FAM162A, FAM185A, FARS2, FASN, FASTK, FASTKD1, FASTKD2, FASTKD3, FASTKD4, FASTKD5, FBXL4, FDPS, FDX1, FDX2, FDXR, FECH, FH, FHIT, FIS1, FKBP10, FKBP8, FLAD1, FMC1, FOXRED1, FPGS, FTH1, FTMT, FUNDC1, FUNDC2, FXN, GADD45GIP1, GARS1, GATB, GATC, GATD3, GATM, GCAT, GCDH, GCSH, GDAP1, GFER, GFM1, GFM2, GHITM, GLDC, GLOD4, GLRX2, GLRX5, GLS, GLS2, GLUD1, GLUD2, GLYAT, GLYCTK, GOLPH3, GOT2, GPAM, GPAT2, GPD2, GPT2, GPX1, GPX4, GRHPR, GRPEL1, GRPEL2, GRSF1, GSR, GSTK1, GSTZ1, GTPBP10, GTPBP3, GTPBP6, GUF1, GUK1, HADH, HADHA, HADHB, HAGH, HAO2, HARS2, HCCS, HDHD3, HDHD5, HEBP1, HEMK1, HIBADH, HIBCH, HIGD1A, HIGD2A, HINT1, HINT2, HINT3, HMGCL, HMGCS2, HOGA1, HPDL, HSCB, HSD17B10, HSD17B4, HSD17B8, HSDL1, HSDL2, HSPA9, HSPD1, HSPE1, HTATIP2, HTD2, HTRA2, IARS2, IBA57, IDE, IDH2, IDH3A, IDH3B, IDH3G, IDI1, IFI27, IMMP1L, IMMP2L, IMMT, ISCA1, ISCA2, ISCU, ISOC2, IVD, KARS1, KGD4, KMO, KYAT3, L2HGDH, LACTB, LACTB2, LAP3, LARS2, LDHAL6B, LDHB, LDHD, LETM1, LETM2, LETMD1, LIAS, LIG3, LIPT1, LIPT2, LONP1, LRPPRC, LYPLA1, LYPLAL1, LYRM1, LYRM2, LYRM4, LYRM7, LYRM9, MACROD1, MAIP1, MALSU1, MAOA, MAOB, MARCHF5, MARS2, MAVS, MCAT, MCCC1, MCCC2, MCCD1, MCEE, MCL1, MCRIP2, MCU, MCUB, MCUR1, MDH2, ME2, ME3, MECR, METAP1D, METTL15, METTL17, METTL4, METTL5, METTL8, MFF, MFN1, MFN2, MGARP, MGME1, MGST1, MGST3, MICOS10, MICOS13, MICU1, MICU2, MICU3, MIEF1, MIEF2, MIGA1, MIGA2, MIMS1, MIMS2, MIPEP, MISO1, MIX23, MLYCD, MMAA, MMAB, MMADHC, MMUT, MOCS1, MPC1, MPC1L, MPC2, MPST, MPV17, MPV17L, MPV17L2, MRM1, MRM2, MRM3, MRPL1, MRPL10, MRPL11, MRPL12, MRPL13, MRPL14, MRPL15, MRPL16, MRPL17, MRPL18, MRPL19, MRPL2, MRPL20, MRPL21, MRPL22, MRPL23, MRPL24, MRPL27, MRPL28, MRPL3, MRPL30, MRPL32, MRPL33, MRPL34, MRPL35, MRPL36, MRPL37, MRPL38, MRPL39, MRPL4, MRPL40, MRPL41, MRPL42, MRPL43, MRPL44, MRPL45, MRPL46, MRPL47, MRPL48, MRPL49, MRPL50, MRPL51, MRPL52, MRPL53, MRPL54, MRPL55, MRPL57, MRPL58, MRPL9, MRPS10, MRPS11, MRPS12, MRPS14, MRPS15, MRPS16, MRPS17, MRPS18A, MRPS18B, MRPS18C, MRPS2, MRPS21, MRPS22, MRPS23, MRPS24, MRPS25, MRPS26, MRPS27, MRPS28, MRPS30, MRPS31, MRPS33, MRPS34, MRPS35, MRPS5, MRPS6, MRPS7, MRPS9, MRRF, MRS2, MSRA, MSRB2, MSRB3, MT-ATP6, MT-ATP8, MT-CO1, MT-CO2, MT-CO3, MT-CYB, MT-ND1, MT-ND2, MT-ND3, MT-ND4, MT-ND4L, MT-ND5, MT-ND6, MTARC1, MTARC2, MTCH1, MTCH2, MTERF1, MTERF2, MTERF3, MTERF4, MTFMT, MTFP1, MTFR1, MTFR1L, MTFR2, MTG1, MTG2, MTHFD1L, MTHFD2, MTHFD2L, MTHFS, MTIF2, MTIF3, MTO1, MTPAP, MTRES1, MTRF1, MTRF1L, MTRFR, MTX1, MTX2, MTX3, MUL1, MUTYH, MYG1, MYO19, NADK2, NAGS, NARS2, NAXD, NAXE, NBR1, NDUFA1, NDUFA10, NDUFA11, NDUFA12, NDUFA13, NDUFA2, NDUFA3, NDUFA5, NDUFA6, NDUFA7, NDUFA8, NDUFA9, NDUFAB1, NDUFAF1, NDUFAF2, NDUFAF3, NDUFAF4, NDUFAF5, NDUFAF6, NDUFAF7, NDUFAF8, NDUFB1, NDUFB10, NDUFB11, NDUFB2, NDUFB3, NDUFB4, NDUFB5, NDUFB6, NDUFB7, NDUFB8, NDUFB9, NDUFC1, NDUFC2, NDUFS1, NDUFS2, NDUFS3, NDUFS4, NDUFS5, NDUFS6, NDUFS7, NDUFS8, NDUFV1, NDUFV2, NDUFV3, NEU4, NFS1, NFU1, NGRN, NIF3L1, NIPSNAP1, NIPSNAP2, NIPSNAP3A, NIPSNAP3B, NIT1, NIT2, NLN, NLRX1, NME3, NME4, NME6, NMNAT3, NNT, NOA1, NOCT, NRDC, NSUN2, NSUN3, NSUN4, NT5DC2, NT5DC3, NT5M, NTHL1, NUBPL, NUDT13, NUDT19, NUDT2, NUDT5, NUDT6, NUDT8, NUDT9, OAT, OCIAD1, OCIAD2, OGDH, OGDHL, OGG1, OMA1, OPA1, OPA3, OSBPL1A, OSGEPL1, OTC, OXA1L, OXCT1, OXCT2, OXLD1, OXNAD1, OXR1, OXSM, PABPC5, PAICS, PAM16, PANK2, PARK7, PARL, PARS2, PC, PCBD2, PCCA, PCCB, PCK2, PDE12, PDE2A, PDF, PDHA1, PDHA2, PDHB, PDHX, PDK1, PDK2, PDK3, PDK4, PDP1, PDP2, PDPR, PDSS1, PDSS2, PET100, PET117, PEX11B, PGAM5, PGS1, PHB1, PHB2, PHYH, PICK1, PIF1, PIGBOS1, PINK1, PISD, PITRM1, PLD6, PLGRKT, PLPBP, PLSCR3, PMAIP1, PMPCA, PMPCB, PNKD, PNPLA8, PNPO, PNPT1, POLB, POLDIP2, POLG, POLG2, POLQ, POLRMT, PPA2, PPIF, PPM1K, PPOX, PPTC7, PRDX2, PRDX3, PRDX4, PRDX5, PRDX6, PRELID1, PRELID2, PRELID3A, PRELID3B, PREPL, PRIMPOL, PRKACA, PRKN, PRODH, PRODH2, PRORP, PRSS35, PRXL2A, PTCD1, PTCD2, PTCD3, PTGES2, PTGR3, PTPMT1, PTRH1, PTRH2, PUS1, PUSL1, PXMP2, PXMP4, PYCR1, PYCR2, PYURF, QDPR, QRSL1, QTRT1, RAB24, RAB5IF, RARS2, RBFA, RCC1L, RDH13, RDH14, RECQL4, REXO2, RFK, RHOT1, RHOT2, RIDA, RMDN1, RMDN3, RMND1, RNASEH1, ROMO1, RPIA, RPUSD3, RPUSD4, RSAD1, RTL10, RTN4IP1, SAMM50, SARDH, SARS2, SCO1, SCO2, SCP2, SDHA, SDHAF1, SDHAF2, SDHAF3, SDHAF4, SDHB, SDHC, SDHD, SDR39U1, SDSL, SELENOO, SEPTIN4, SERAC1, SERHL2, SETD9, SFXN1, SFXN2, SFXN3, SFXN4, SFXN5, SHMT2, SIRT3, SIRT4, SIRT5, SLC25A1, SLC25A10, SLC25A11, SLC25A12, SLC25A13, SLC25A14, SLC25A15, SLC25A16, SLC25A18, SLC25A19, SLC25A20, SLC25A21, SLC25A22, SLC25A23, SLC25A24, SLC25A25, SLC25A26, SLC25A27, SLC25A28, SLC25A29, SLC25A3, SLC25A30, SLC25A31, SLC25A32, SLC25A33, SLC25A34, SLC25A35, SLC25A36, SLC25A37, SLC25A38, SLC25A39, SLC25A4, SLC25A40, SLC25A41, SLC25A42, SLC25A43, SLC25A44, SLC25A45, SLC25A46, SLC25A47, SLC25A48, SLC25A5, SLC25A51, SLC25A52, SLC25A53, SLC25A6, SLC30A9, SLC8B1, SLIRP, SMDT1, SMIM20, SMIM8, SNAP29, SND1, SOD1, SOD2, SPATA19, SPATA20, SPG7, SPHK2, SPHKAP, SPIRE1, SPR, SPRYD4, SPTLC2, SQOR, SSBP1, STAR, STARD7, STOM, STOML2, STX17, STYXL1, SUCLA2, SUCLG1, SUCLG2, SUGCT, SUOX, SUPV3L1, SURF1, SYNJ2BP, TACO1, TAMM41, TARS2, TCAIM, TDRKH, TEFM, TFAM, TFB1M, TFB2M, THEM4, THEM5, THG1L, THNSL1, TIMCC, TIMM10, TIMM10B, TIMM13, TIMM17A, TIMM17B, TIMM21, TIMM22, TIMM23, TIMM29, TIMM44, TIMM50, TIMM8A, TIMM8B, TIMM9, TIMMDC1, TK2, TMEM11, TMEM126A, TMEM126B, TMEM143, TMEM14C, TMEM177, TMEM186, TMEM205, TMEM65, TMEM70, TMLHE, TOMM20, TOMM20L, TOMM22, TOMM34, TOMM40, TOMM40L, TOMM5, TOMM6, TOMM7, TOMM70, TOP1MT, TOP3A, TRAP1, TRIAP1, TRIT1, TRMT1, TRMT10C, TRMT2B, TRMT5, TRMT61B, TRMU, TRNT1, TRUB2, TSFM, TSPO, TST, TSTD1, TTC19, TUFM, TWNK, TXN2, TXNRD1, TXNRD2, UCP1, UCP2, UCP3, UNG, UQCC1, UQCC2, UQCC3, UQCC4, UQCR10, UQCR11, UQCRB, UQCRC1, UQCRC2, UQCRFS1, UQCRH, UQCRQ, USP30, VARS2, VDAC1, VDAC2, VDAC3, VPS13D, VWA8, WARS2, XPNPEP3, YARS2, YBEY, YME1L1, YRDC
